Paper: PMC13099616
Gene lists read by software from the paper's tables and supplementary files (Rummagene). Names were converted to human gene symbols, whatever the organism studied; row order is not kept.

Column: pnas.2524579123.sapp.pdf-3-METTMLE3TTL2B
Genes (5): METTL4, METTL5, METTL8, TMT1A, TMT1B
